Paper: PMC12037566 (part 2 of 2)
Source: Rummagene, which extracts columns of genes from supplementary tables. Genes are given as human symbols even where the study used another organism, and not in the table's order.

Column: Table_2.XLSX-Naive_T-Unnamed_6
Genes (2178): HADH SRSF10 KLRD1 PCBP1 MS4A6A MRPL41 SET PRP4K CNOT6L CSF1R PCM1 DAZAP2 GDI2 GIMAP1 H2AZ2 GZMA RPL23A EP400 JCHAIN STMP1 RNASEH2B EIF3F CMPK1 RGS14 POLD2 GIMAP2 LAPTM5 EIF3J NBEAL1 CAPZA2 THEMIS2 PALD1 DNAJB14 RASSF5 NSD3 TNRC6B PET100 MZT2A STING1 TSPAN13 MT-CO2 TUBA4A PA2G4 NECAP2 NDUFB11 HYOU1 DNAJC3 PHPT1 HLA-DPB1 POLR2A PSME2 PSMA1 CERS6 SERBP1 RPL27A OST4 CORO1B SRSF6 NFKBIL1 FDFT1 DYNLRB1 CD68 TNFRSF21 NFKB1 HDIP1 EIF3M RPL30 EIF3L CXXC5 BAX POLR1A EXOC6 ATOX1 MPDU1 RPL7L1 MAP4K1 H2AZ1 SCAF11 SKAP2 S100A11 RPS27L TNFRSF13B MORF4L1 METTL8 IKZF1 IDS RSL24D1 PES1 HIGD1A NAA38 RPN2 VPS51 SPATA13 EIF4A2 INO80C GLUL SF3B5 CCNL1 RNF149 RBMS1 ESD CPEB4 COQ4 ANAPC11 SHTN1 PSMB2 TWF2 MZB1 PIM3 PRDX1 DPY30 ARFGAP3 ARF1 LYAR TLE5 LRRFIP1 LILRB4 TNFAIP8 RPL36A CCDC32 SRP9 MEI1 CD19 RPN1 RPS20 TMX2 TRAM1 HBB BZW1 TMIGD2 ZFAT RPS28 TAF7 CHCHD2 ACIN1 RPL24 MSRB1 LMAN1 ELMO2 CD63 SELENOM ZNF326 KLRG1 SCP2 BHLHE40 CCDC137 CST3 KIF5B GAPDH HNRNPC PNPLA2 REPIN1 TSC22D3 SUB1 GPX4 ZEB2 EXOSC5 MCUB LDHB BANF1 KDM1A CCDC88A RPL34 HDGF SLC2A3 MKKS RPL13A GOLM2 DCAF6 TNFAIP3 PLEKHF2 TSC22D1 WSB1 TAGLN2 RPS3 ICOS TRAF3 ACSL3 SCARB2 VPS13C BPTF RNF213 YME1L1 ARHGDIB CCND3 SAT1 TRAF3IP3 CD79A PRMT9 MGME1 RAP2A RPLP1 LSM4 NPM1 SLC35H1 CD38 APOBEC3G RCAN1 ATP1A1 LRRC59 PLEKHJ1 FBH1 HLA-DMA UNC93B1 TMEM123 CD48 SIVA1 RPL10 RAP1B PTBP3 MGP AKNA PQBP1 LAP3 SRSF11 COX7B ZNF90 LCP1 DCP2 RAB4B SNX29 RAB7A SRPRA ID2 AHNAK HACD1 SIDT1 FAS FGD2 DUT PPP1CA NDUFA6 CETN2 DNAJC1 RNF19A TAPBP CELF2 ZNG1A PPIA FKBP5 NKTR HLA-DMB FAM120AOS MAPKAPK2 TM9SF3 QDPR PABPC1 RPL31 EVL TOP1 CFLAR TRIR PREB SAMHD1 MT1X CTDSP2 FYN ATP5F1B RNASE6 YWHAH TTC17 ATG101 HNRNPA0 TRAF4 ITPR2 REXO2 SLC30A5 CCNDBP1 BATF SRRM2 ZC2HC1A SEL1L CAPZA1 PTGER4 RMDN1 DMXL1 RPLP2 SMAP2 DDB1 COMMD6 SLC1A5 MGST2 SRGAP2 NCOR1 SELPLG CDCA7L CHST15 PGAM1 SLC7A5 LGMN DAPK1 PSMB3 ATF5 PSMB8 SUMO2 CYFIP2 SLC25A28 PAXX ZBP1 RBIS POLB ATP5MG TMEM179B SMS MYL6 DDX18 CHID1 TIMM13 BMF GET3 PTPRC PKM BIN1 SNRPN CASP1 NIPA2 TMED9 CARD11 RPS8 SEPTIN11 ABCD4 HIGD2A ADAM28 CHD1 GUK1 FLOT2 CCL4 MAP3K8 TOMM22 FNBP1 FBL PLPP5 DNAAF1 PROC MAP2K3 ITK CITED2 TMEM8B SEC61G DEK SWAP70 DBNL N4BP2L2 SENP2 PNRC1 CLTC LAMTOR5 CDIPT LGALS3 WDFY4 PHACTR1 ALDH16A1 RASA3 ALOX5 BRI3BP MT-ND3 PARVG MAP2K2 PSMA2 CCNI DHRS7 HCK UBE2N FBXW11 TIMM17B SMU1 TRA2A SYPL1 HLA-DOB ATP5MJ FUOM TIMM8B ABCA2 NADK EIF3K GRHPR XXYLT1 NDUFA11 ZCRB1 BLNK BORCS7 EID1 PIM2 IRF2BPL SFPQ PIK3AP1 CFL1 BTG1 DDX24 RER1 CD300A GNAS SNU13 PECAM1 NUCLEOLIN NDUFA5 RPS15 PEBP1 PRMT7 NSL1 EIF3I COMT HSBP1 FYRD1 C14orf119 IL2RA GMFG EDEM1 FAM3C EML4 DNAJC4 SF3B2 LCNL1 ITGA4 TBC1D10C BCAP31 CD69 TRAT1 DEDD2 ST3GAL2 EDF1 RMDN3 CLEC4C MAZ RPS15A P2RX5 SLC43A2 CYB561A3 VAMP8 PABIR1 DNAJB12 SDF2L1 OAZ1 NME1 ARPC1B RTF2 RORA FUZ NDUFV1 TOMM7 BCL11B IRF7 GGCT ANKRD10 PBXIP1 ANP32B TCF7 CHMP4A PSMA4 GAS6 IK CD7 GSTK1 FBXW7 TYMP NTPCR FAM107B MYCBP2 THRAP3 RPL28 NACA2 HSPA5 SMIM3 RUFY1 RALGPS2 XPNPEP1 ZC3HAV1 KPNA2 PMEPA1 DRAM2 SLAMF1 ATP5F1A HADHA RPL9 DBI PTP4A3 DNAJC9 RHEB GNG5 RPL35 TCEA1 PSMA7 CDYL PRDX5 CMC1 ATP5MC1 ALDOA SEC13 CDKN2D UBL5 PSMB1 CD52 TOPORS ROCK1 MRPL54 PDE4B SETBP1 CDC123 MYADM SPOP SNRPF EIF2AK4 SMCO4 SEC63 ITPK1 HSD17B12 RCAN3 PIM1 UPK3A PRMT2IP STRBP CTSW RPL23 SRP68 NOP53 ERN1 BHLHE41 BLK RPS4Y1 STUB1 JAK1 RBBP7 ATP6V1B2 ZNF207 OTULINL ALDH2 UXT NDUFC1 CYBB ST6GAL1 PPA1 EEF1D TUBA1A GGCX LGALS1 KLC1 ELF1 TMED3 PFKFB2 SMARCB1 VIM PGD ZSWIM7 SARAF MOB1A PDIA6 ARID4B SEC14L1 FAM13B RPS17 ANXA1 CCDC186 CBX6 GAB1 ANXA6 CIB2 SEC62 EIF4A1 ASH1L TACC1 LSM8 MPEG1 CD40 BBLN TMSB10 ETV6 TUBB4B CD2AP TOP1MT IRF4 MTHFD2 TGFBI STAT3 ZNHIT1 MGAT1 NFX1 SLC52A2 MACROH2A1 SMPD3 LAMTOR1 SNRPB2 CCND2 HSP90B1 WIPF1 SERPINB1 VASH2 ADGRE5 CHMP1B SELENOT SRSF2 PPIB MIF RAN GRINA LENG8 BST2 TMEM204 RPL36 SRSF7 ST13 PRXL2A STRAP RPL22L1 KCNA5 NIBAN1 TCL1A LSP1 NDUFB7 UBE2I ANTXR2 SNRPE GIMAP7 RRBP1 ABCB7 CLPP EIF4A3 CD36 GLO1 DNAJB1 ACTR3 HSDL2 PPP6R1 PDLIM2 AP2S1 JPT1 SIL1 NANS SCIMP PPP1R14B TMEM230 RING1 RNH1 MIIP TM7SF2 ATXN2L SUPT5H HNRNPM NUDT22 TMEM14B PLGRKT CISD2 CKLF UBE2F NBDY ARL6IP5 ARF6 CCDC57 TOR3A ST6GALNAC4 RNF130 SSR4 RILP IFITM1 RPS24 SBDS ANP32A C19orf53 DUSP4 FUS SMCHD1 CXCR4 IGFLR1 CAPRIN1 SSR1 RAC1 ADA TBC1D8 NDUFA1 DNAJB9 NCKAP1L ANXA7 RPS5 LILRB1 PLK3 RPL37A SRA1 GNAI2 SIRT2 PRF1 CDV3 DNPH1 FADS1 CAP1 FYTTD1 DDX6 PRELID1 IFNAR2 NOPCHAP1 NKIRAS2 GSTP1 MEAF6 DLGAP4 EPC1 CDC42SE2 MRPL16 LIMD2 CCDC69 CYSLTR1 CCDC144A ERCC1 DDT ANKRD53 ENPP2 RCSD1 RBM25 UCP2 NACA MILR1 IL16 EAF2 CAPZB CFAP410 SQOR RSRP1 DNASE1L3 EIF4EBP1 NFATC2IP JUND MPG SRP14 DAPP1 NR4A3 XRCC6 ZNF236 STX7 ITM2C CIBAR2 DUSP3 PRR13 PARVB PRDX6 PTRHD1 SEPTIN9 PLXNA4 MTSS1 TNF LST1 MRPS21 XRCC5 HNRNPA3 RUBCNL DERL1 SEPHS1 AKAP13 TMEM154 ATP5MC2 MRPL15 ISCU FEZ2 RASD1 KLF2 CKAP4 LEF1 SMDT1 C12orf57 YWHAZ SRPRB HCFC1 SYF2 TRIM38 BRI3 ZNF331 PLAAT4 UBXN1 TBCA TMEM50A CSRNP1 VEGFB HAPSTR1 ECHDC2 SLC2A6 UBE2G1 ATP5PD BCAT2 RAB1A LRRK1 CD99 CAPN15 FAM3A EIF1 COX4I1 IL4R DDX17 GLCCI1 UQCR10 STK11IP MCL1 SDCBP ATP5F1D PDE3B VDAC2 SLC12A9 EGLN3 KLF4 MED26 BTG2 PKIG IFI16 ATP6V0D1 MEF2D CD27 HSH2D CFAP119 RPL27 ATP6V0E1 CTBP1 PSD4 AIP CD53 RPL18A RPP25 HBD EIF4E2 TLR7 MICOS10 PELI1 AREG KIAA0513 ATP6V0B RNF167 RPL21 HSP90AA1 TBCB EIF2A UBE2R2 POLR1D CD2 H3-3B NR3C1 VPREB3 AKR1C3 PFN1 MYL12A NFKBID TBC1D9 DNAJA1 PTPRS TXNDC15 FKBP1A PHB1 GTPBP6 ARF4 TCEAL8 LY86 H4C3 MT-ATP6 TAF1D HMGN1 FCGRT JMJD1C AQP3 SUMO1 ARPC3 COX6A1 TIMM10 PNOC PIK3IP1 CCR7 LDLRAD4 PTGER2 TTC39A SNX3 CAST SERINC2 SLC39A7 MT-ND2 BCAS4 PTMA SMIM7 KLRB1 CAPN2 NDUFA12 ARL6IP1 MRPL57 ENTPD1 GLIPR1 EIF4E RPS26 RPA1 PPM1J CHPF H1-2 MT-ND5 SLA KMT2E SCAMP2 RAB5B FTL NSMCE1 RPL6 GPAA1 LTK RPS21 SUSD1 PSME1 ATP5MF SAP18 DHRS9 TYROBP VSIR SCAMP5 ATP5MC3 RNF5 RIPOR1 TAOK3 SERPINF1 SULF2 CSF2RA CS IL1R2 SNRPD1 PPP1R2 AIF1 MAF1 GRN CALM2 OAS1 TTC3 GNLY ENO1 ETS1 GMCL1 MMP23B TMEM258 C6orf62 SPN GLT8D1 UFD1 CIAO2B MICOS13 PAIP1 PNPT1 RPS27A NONO MAPRE2 BAG6 INTS6 ATP5F1E OGT TNNI2 TNFSF13B IL32 VIPR2 UBA52 SLFN5 FLT3 HVCN1 AP2M1 PRRC2C RUNX2 RAC2 BRK1 HLA-E ABCB9 ADCY7 RBM8A CD3D AIDA RGS2 ODC1 RPS18 NIPSNAP3A NBPF14 TSPYL2 SLC46A3 PPP1R18 BCLAF1 TMA16 XBP1 CSF2RB RGS10 MED4 NHLRC3 LAPTM4A UPF2 PDLIM1 LHFPL2 CSNK2B GAPT SP100 CXCR3 RBBP4 ARMC10 NPC1 RNASEH2C ANAPC5 GCC2 PBX2 SPAG4 MAP1A OS9 AHI1 SAP30BP SIT1 TPP1 JARID2 PPIG CLEC2B ACADM STMN1 DCK SH3BGRL HSPA8 USP15 LTA AHCY MBNL1 LYN SLC25A6 NPC2 NDFIP1 KTN1 MLEC FOS ALOX5AP EIF4G1 ATF4 ITM2A ARL6IP4 CLINT1 MYCBP DNAJB6 CACYBP SERPINF2 H1-10 VOPP1 NHP2 HLA-F IL3RA SRSF3 ERI1 SUMF2 CTSA MRPL36 NR4A2 DNAJB11 FKBP8 PHLDA2 HNRNPH1 CARD16 MAST3 MRPS14 IFITM2 EIF4B HM13 TERF2IP DSN1 TMEM141 RPS3A CARHSP1 ACAA1 SORL1 WDR1 CHAMP1 YPEL5 RHEX NOP10 TBCEL SLC3A2 DDX21 NDUFAF3 SKAP1 PAIP2 C11orf58 MT-CO3 RTN4 EPHB1 HLA-A EIF2S3 CDK2AP2 PIK3R1 PTPN1 PRKCB NEDD8 SDHAF3 STK4 P2RY14 ILF3 ACTB FCRL5 THBD OSTF1 SEPTIN1 TUBA1B UBE2E2 LRPAP1 JSRP1 PPARA RRAGC ELL2 ADAM19 MANF TAF10 MYH9 TPR NUDT1 SNX4 RPL19 HP1BP3 CTSH PMF1 SYNRG PTGDS CALM3 SERF2 MT-ND4L GATA3 POMP CSNK2A1 PDK1 IGF1 LEPROTL1 SDC1 TCOF1 ABHD14B LTB COX8A AURKAIP1 SIRPB1 SLC39A4 PBRM1 DCPS ACAP1 SPCS2 ST3GAL4 RAP1A TP53INP1 CRBN PPP2R1A CDC42SE1 TIGIT MAN1A1 ACTG1 SH3TC1 FRMD4B MAGOHB GPBP1 OSTC N4BP2 ATP5MK STK17A DYNLL1 COPE TNFRSF1B AKAP9 COX5B CHAF1A RBM3 CCAR1 RPL39 ABRACL IER2 HNRNPUL1 TAMALIN LAIR1 HNRNPK GLRX5 SLC9A7 TNPO1 TGIF1 HERPUD1 GPM6B PGLS SPNS3 MT2A SNRPD2 SNRPG ITGAE GSN SLC39A3 TXK FCER1G STAG3 TNFRSF9 SMIM5 TMEM59 SCAMP4 PSMD14 NICOL1 FKBP2 CTSD PLAAT3 SH3KBP1 GABPB1 RPL7 NKG7 IL18R1 EZR BANP COX6B1 CEP126 CYTH4 PACSIN1 CLN8 FERMT3 AIMP1 OSBPL8 HLA-DQB1 EIF3E IFT57 CHCHD10 ATP5F1C GABARAPL2 SCPEP1 TMED2 GTF2I FLII ELOB GNG7 EVI2B NEMF RPL12 ABHD15 ANKRD12 SND1 LAMP5 TIMM29 PPP1R14A CD47 CD22 IGL ITGB2 SCRN1 RHBDF2 TIPIN LAIR2 CNDP2 NFKBIA GCA RUNX3 CNBP CUL5 USP48 HDLBP PLAC8 EI24 ARPC5 SSPN CD164 H3-3A LSM5 PCBP2 CORO1C GTF3C1 SRRM1 SNRPB INPP5D ZYX SLC15A4 TNFRSF18 RPL11 HNRNPA2B1 CCNH RSL1D1 HMCES NCF1 NSUN5 SAMSN1 MS4A1 MTPN HLA-DQA1 DNAJC8 AAK1 CD3G PPP1CB SELENOS KRT10 RAB2A RHOG NOTCH4 TXN MAPKAPK3 SH2D3C STXBP2 PPM1M CHPF2 EMP3 TSPAN3 CIITA TNFRSF17 BID MBD4 UQCRH LITAF PMAIP1 FCRLA PLEKHB2 MAP4K4 VMP1 TLR10 UBB HLA-DRB5 HNRNPF PTGES3 UQCRB NDUFS6 MYCL DDOST PSIP1 PSMD7 JTB SRGAP2B ERH ATP6AP2 TASL ERP29 GNG2 ZDHHC24 CLIP1 MAST4 STAT2 MGAT2 KHDRBS1 SRSF9 TNFRSF4 CAPG CMTM7 TUBB PARP8 CPT1A SFT2D2 CST7 NAGK PPHLN1 APRT APOBEC3C WDR55 IRF2BP2 ZFP36L1 AFF3 PLD3 TIMP1 RPS4X DRAP1 TENT5C CDC37 SFT2D1 ITM2B CD74 TXNDC17 EIF6 PLP2 CIRBP ERGIC3 DDAH2 MDH2 BLOC1S1 ORMDL2 TMEM131 SOCS3 PHLDA1 SINHCAF HLA-DPA1 INTS10 POLM SEPTIN6 GPX1 VPS28 DERL3 LMNA CD4 DTNBP1 S100A10 TMED10 SLU7 BTF3 S100A4 MORF4L2 SRI N4BP2L1 PGGT1B BAZ1A RBM47 GNAQ APLP2 RELT LCK PTPRE OPN3 POLR3GL PSMB4 YBX1 PSMB9 DUSP10 PIGF TOMM20 TMBIM6 TPI1 TBC1D4 INPP4A CMTM3 FCMR DUSP2 MT-CO1 CD83 TC2N BTK EIF3H MT-ND4 RPL38 YIPF4 TFEB SLC29A1 EIF3B PFDN2 COX6C HOPX PPP1R12A GTF3A RBMX NOSIP UBE2L6 PLD4 KPNB1 TPM2 EEF1B2 CAMLG CD6 GPATCH11 RILPL2 TMT1A ICAM3 YWHAB SOCS1 CD79B LTA4H RNMT JAML PRDM1 RPS2 COX7C LRRC25 SMIM14 SH2B3 REL GNA15 PABPC4 IFI6 CCDC107 FCER2 RPL15 ICA1 TCF25 ALG5 CD37 NDUFB1 GALNT2 CBR4 SEC61A1 ANKRD44 PDIA3 RPS11 TRIM22 ZNF706 DHX36 DDIT4 MRPL20 MRPL2 GNB2 UHRF1 FABP5 CHCHD3 GPR183 OXNAD1 RPL32 TXNIP YBX3 COX7A2L ATP5PF ARID5A FTH1 DNASE1 SYTL3 HINT2 RPS14 RAB5C LRRC26 EMB SRSF5 PACC1 CYBA SNX9 NGLY1 ZDHHC21 GGNBP2 IFNG ARLN TATDN3 EIF1AY PYHIN1 RSBN1 CHD2 RPL17 RPL37 ZNF800 ZCCHC8 PRMT2 CTSC C12orf75 UQCR11 HINT1 IGSF6 CD3E ZFP36 CASP8 RPS19 HSP90AB1 ATRX SNAP29 LY6E ANKRD11 ARHGAP18 PIH1D1 CD59 NCOR2 RPL14 CD40LG DPYSL2 PNISR GZMM RPS6 KIAA2013 KLF6 RBX1 BASP1 PGK1 DUSP5 TUG1 SLC20A1 LAT2 CLPTM1L UBL7 WASF2 TSC22D4 MPZL1 DUSP22 TM9SF2 TMA7 RHBDD2 C9orf78 DDX5 RPL5 SRP19 BCL11A FAM133B LYSMD2 C1orf56 GLT1D1 HLA-DRB1 PPP1R15A MLF2 NDUFB9 CLK1 ARGLU1 BRD2 HLA-B CYTH1 DSTN PTPN6 SPCS1 GIMAP4 TSPAN1 JUNB S1PR4 CRELD2 PTTG1 SLC25A3 DHX30 LMO4 CCDC112 G6PC3 LDHA TRABD ARHGAP15 ARMH1 IL7R PRR4 CCDC85B CTLA4 MYL12B NCOA4 PIP4K2A UGCG TAX1BP1 GNB1 LIMK2 CYCS CCDC12 SHD ABI2 MRPL14 RBPJ CYC1 MGLL SCAND1 MYDGF SEMA7A RPSA NEK8 PDCD5 ARF3 NELL2 SOD1 CCDC50 AKR1A1 TUBB6 NET1 SYVN1 SNX2 COLGALT1 RTKN2 RPL26 RPL35A RPL4 BANK1 FCGR2B PHB2 HCLS1 COX17 MYC GALK1 SF3B4 FOXP1 ITGB1 KATNBL1 VMA21 SURF4 SNRNP25 FKBP11 SIGIRR ARHGAP24 BAG1 SERP1 RPS7 FUT7 MARCKSL1 TMEM147 TMEM33 NAPA YIF1B WAPL MAL FAM177A1 SPINT2 PRKCD RPL13 RHOH ADRM1 NUCKS1 GZMH CIB1 RUBCN RASSF2 CYRIB RAB11FIP1 ASIP ZBTB18 POLR2L CHD9 FOXP3 RPL18 PTPN18 TALDO1 SSB SPIB IFI27L1 PYCARD HSPA6 SSR3 NDUFC2 STARD5 SLC38A1 SKIC3 CHURC1 LASP1 SRGN RPS23 NPEPPS LAT CLN3 UGP2 TPM3 NSUN2 SLC25A5 PSENEN RPS6KA4 RPL7A SLC16A3 RIPOR2 ILF2 DDX46 MDM4 MAT2A HSPA1A ATP6V1F ENAM ARHGAP27 PHTF2 CBFA2T3 AKIRIN2 TXNDC11 EEF1A1 PIN1 MYLIP POLR2J3 PSMB7 CDC42 LAMP1 EFHC1 CLIC3 NDRG1 UCK2 NAMPT OFD1 TMSB4X EIF4G2 TLK1 RPL29 CBX4 HHEX HPS1 MFSD12 FOSB RGS1 TEX2 ATP2B4 NAP1L1 ARID5B GPSM3 MT-ND1 SRM COTL1 ZNF787 IGLL1 CWC25 FCHSD2 SLC44A2 PSMC5 TDG BTG3 PPDPF SELENOK ARHGDIA WDR41 CPPED1 COBLL1 IGLL5 SUN2 WTAP RNPS1 MICAL1 CD55 SMC6 MAGOH SEC23B ATP5IF1 CYTIP CHMP5 SNX18 WDR11 LBH KLHDC3 NUCB2 ARRB2 DIPK2A UBE2D2 CDC40 FBXW5 USP7 ENSA GADD45A PACS2 SKP1 SNX6 PCSK7 PKHD1L1 SELENOW GGA2 AP1S2 CALM1 FYB1 BAIAP2 A1BG PTCRA STX16 TARBP1 BIN2 MAP3K2 RPS16 DNTTIP1 P4HB COXFA4 CCT2 NDUFV2 SPON2 LDLRAP1 ANXA11 H2AC6 ARID2 GPR171 PYURF ANP32E HMGN3 HMGB2 SEPTIN7 SF1 CUX1 TMEM208 BUB3 ACADVL SLAMF7 ADA2 RSF1 MBP PRPF38B RSRC2 NSA2 NDUFA9 BAP1 CTSZ RACK1 TSEN34 HLA-DOA GZMB RNF7 TSG101 MRFAP1 SLC39A1 YWHAE LILRA4 ULK1 PDCD6 IRF1 MYO1F LY96 CD96 SH3BGRL3 RFTN1 UBE2D3 VDAC3 MAD2L2 LEPROT RAB5A UBE2B UQCRQ TRADD PDCL3 SSR2 HLA-C SSBP1 ARHGAP9 PDIA4 CREB3L2 UBE2L3 PLEK DAD1 TMEM161A PRDX4 NUP42 CTSS PTMS IVD NADSYN1 CREM PRNP CADM1 TANK PPM1K LAMTOR2 POGZ CSDE1 VAPA GLRX LPXN APEX1 TRMT112 ANXA5 TCF4 AIM2 POU2F2 TAX1BP3 SYNGR2 U2AF1L4 RPS12 PLVAP NDUFS5 SCN9A RBM39 ANAPC16 GBP2 APP EEF2 AMD1 FCER1A RNF187 RAB11A HMGB1 TP53I13 RHOB TUBG1 CCS NIP7 XRN2 SLC35B1 TLE1 PNN ID3 S100A6 PARK7 RHOA LAMTOR4 CAT METTL17 TNFRSF13C DOK2 RGCC RPLP0 XCL1 MTDH RABAC1 SYNE2 RPS25 CCPG1 G3BP2 ANKRD28 ELOA CCL5 FXYD5 LETM1 FAU NIBAN3 INSR RPS10 BCL2L11 TPD52 RASA4 CRIP1 FLNB ARF5 DUSP1 RANBP1 VAMP2 PLAGL1 FAABTP CD247 DFFA SPATS2L TRIM26 ATP13A2 STK17B ZNF652 SELENOH FES NDUFB2 ATP5PO RASGRP2 RPS9 TOB1 MT-CYB CD302 H2BC5 AKIRIN1 RGS19 MCM5 CD24 HLA-DRA ATPAF2 ARPC2 TMEM128 MDFIC TMEM107 STAT1 GREM1 SMG1 PPP4C NAGA ZDHHC17 ISG20 NDUFB4 SLC35E1 TMEM109 RPS27 KYNU HSPA1B PSMB10 NIN CORO1A KCTD5 LTAP1 RESF1 ERLEC1 SLTM MSN UBE2J1 TECR RHOF B4GALT1 MED13L PFDN5 HNRNPA1 RTF1 PPP2R5C APH1A XCL2 POU2AF1 NME4 HSD17B11 PCNP HMGB3 HNRNPU SLC7A11 TRAPPC1 HSPE1 GZMK GMPPB ARL4C TTC7A OAZ2 NOTCH3 EIF3G ARID3A NREP TMEM170B NAPRT IL2RG DDX3X KCNK17 PCF11 SIRPG ARHGEF1 ENY2 NUP210 PRKRA RAP1GAP2 RPS13 ADPGK HCST PRKCH KLF13 SEC61B FGF23 JUN BIRC3 NRP1 PSMB6 MPHOSPH8 SPP1 RAB10 RPL10A NCLN ADI1 ZDHHC4 ANXA2 FAM168B IL10RA SPHK2 NFKBIZ SYK IGF2R DOP1B CTSB EIF3D CLIC1 SEL1L3 SELL STAT6 C1QBP ORAI2 PSMA5 MRPS6 ROMO1 LMAN2 DHTKD1 PHACTR2 S100PBP SON PSMA3 HLA-DQA2 CYSTM1 QKI CNPY3 MEF2C CHMP4B RPS6KA2 PSAP MIF4GD SOX4 NDUFA7 RPL8 SEC11C HNRNPR RNASET2 ACTR2 FNDC3B PDCD4 TXNL4A SPOCK2 RPL22 NDUFB6 MRPL52 CYBC1 COX7A2 PARP10 COX5A RNF13 COMMD3 NDUFB8 FLOT1 HMGA1 CCT3 TPT1 HNRNPDL SF3B1 BCL7A CLEC2D ID1 IRF8 TPM4 ARPC4 YWHAQ HSPA13 PBX4 DAB2 ATP6V1G1 FAAP20 TTC39C MGAT4A RPL36AL TSPO MRPL19 KDELR1 CARS2 HS3ST3B1 UBC YTHDF2 PTPN2 RPL41 TRA2B REEP5 MYBL2 RABL6 CD44 RPL3 ZNF160 NUCB1 THEM4 RPS29 SF3B6 ST14 MYL6B PTTG1IP PPM1G SP110 UBE2E3 ETFB IDH3A ZFP36L2 CALHM6 TSTD1 SCT HMOX2 MAP2K6 C11orf24 SPATS2 PLIN3 KDELR2 DNAJC19 MED10 HMGN2 CALR DAAM1 GADD45B OCIAD2 CSNK1A1 SPCS3 GPR65 USF2 B2M

Column: Table_2.XLSX-NK-Unnamed_6
Genes (335): REL XCL1 SH2D2A ANXA1 BTN3A2 ATP5MC2 CD160 MAPK1 SPRY2 NCOR2 RPS14 CD8B CD74 ZC3H6 GIMAP7 RPS9 HLA-DPB1 SF3B5 PLAC8 UQCRB IGFBP2 B2M HLA-F TTC38 GZMA ITM2A TMEM160 FBL ATP5F1D BIRC3 RPL37A GADD45B CXCR4 FCER1G HBA1 FXYD5 TRAT1 FCRL6 CYBA IFRD1 RPS27 CFLAR LTB NKG7 B3GAT1 C1orf56 NHERF1 COLEC12 ZFP36 ABI3 TXK CCL3L3 GIMAP1 PDCD6 CD48 S1PR4 RPL28 KIR2DL3 HBA2 FGFBP2 SIT1 CAPG RACK1 SYNGR1 RPS25 KLRF1 S1PR5 EIF4G2 HLA-A SH2D1A FCGR3A SAMSN1 RPS10 GTF3C1 CTSW CCL3 AKR1C3 FOS S100A10 MALT1 FGR MICOS13 YPEL3 KLRD1 CD27 HSPA1A STK17B CD3G S100A4 MT-ND1 BIN2 RGS2 TSC22D3 APBA2 HMGB1 H3-3B EEF1A1 CD2 LUC7L3 CKLF RHOG RPS20 ZNF331 LIMD2 MT-ND2 VAMP8 NBEAL1 IGFBP7 ARL4C GZMH TNFRSF18 STK17A ATP5MG IL32 PRDM1 NACA ITPRIP IL2RB GPSM3 ATP5ME KLRC1 HSP90AB1 KLRB1 C1orf162 TNFAIP3 TPI1 IRF2BP2 MT-CO2 POMP PTPN6 TYROBP INTS6 SLC75A1 KIR3DL2 ELF1 LAPTM5 PPP1R15A CD164 GNPTAB VIM KIR3DL1 SPON2 LY6E ARF6 YWHAQ SERPINB1 TUBB HOPX MAFF FTH1 HINT1 MIF LAMTOR1 GPX4 JUND ID2 HLA-DMA UBE2F PRF1 THEMIS2 AOAH DHRS7 DNAJA1 EZR JUN LITAF TRA2B NFKBIA CD52 ATP5F1E BIN1 KIR2DL1 MT-ATP6 APOBEC3H XCL2 GPR183 MAP3K8 MT-CO3 CCL4 NR4A1 FTL BTG2 ALOX5AP EIF3G ANKRD12 CCND3 MYL12A GNLY GPBP1 DUSP2 KRT81 RNF115 IFITM3 HLA-DPA1 PTMA RGCC RPS29 RGS1 PPP1R18 PAXX PNISR ISG20 KLRC2 UBA52 TCF25 CD3D CEBPD JAML MYO1F TECR PTGDS SYTL3 SUPT4H1 NR4A2 RPL7A CD99 HBB CCL4L2 EID1 C1orf21 CD44 RPS17 EFHD2 PDCD4 KLF6 GZMB CD53 CST7 CD63 LRRC69 PLEKHF1 TRIR ABHD17A NCR3 TMSB10 ADGRG1 AKNA GZMK TAF7 TLE5 S100A6 COTL1 SRGN PLEK AP2M1 MT-ND3 TAPBP GPATCH8 KRT86 ITGB2 RPS28 SRSF5 HSPA1B CD247 POLR2J3 ZEB2 TNF NDUFS2 AREG RPLP1 LYAR IER2 SOCS1 UCP2 CLDND1 MATK DUSP1 MYOM2 NOP53 GSTP1 CITED2 MYO1G EMP3 CD8A HLA-DQB1 CRTAM SNX17 ARPC2 TRAF3IP3 DSTN PRSS23 CMC1 FOSB IL2RG PYHIN1 TPT1 HLA-DRA MPHOSPH8 DNAJB1 H3-3A CCNI BST2 CX3CR1 HLA-E PNRC1 RPL41 KLF2 SH2D1B RPL39 JUNB SH3BGRL3 MT-CYB SRSF7 CD7 CD3E ACTB RPL23 HLA-C HSP90AA1 PTPN4 ASCL2 CYRIB SNRPD2 S100A11 HERPUD1 PLP2 RPS11 RPS2 RPS18 CLIC3 TMIGD2 ZFP36L2 C12orf75 ZFP36L1 IFNG APMAP TOB1 ITM2C IL7R HDDC2 CD69 PPP2R5C IFITM2 FYN RPL17

Column: Table_3.XLSX-CellTypeMarkerCluster_Result-Supplementary_Data_Table_S3_Cell_markers_of_different_cell_clusters
Genes (137): NLRP3 ACSL1 CD44 KIR2DL1 FCGR3A CD24 BCAM APOE CD151 MMP9 FTH1 CD19 CD163 AHR LAIR1 ID2 HLA-DRB1 CSF2RA C5AR1 JUNB RPS15A PECAM1 IL2RB HLA-DRB5 ATF3 CD3E MS4A1 FTL CD8A CD38 FCER2 ITGAX CD59 SDC1 PABPC1 FCER1A SLAMF7 CD3D GZMA CLEC4C CSF3R CD164 AIF1 RUNX3 TNFRSF17 HLA-B KLRD1 LILRB1 KLRC2 CSF1R CD8B VIM CSF2RB CD34 GZMK IL6R FCGR2A CD79A CD68 PTPRC PLIN2 CD4 IL18R1 TNFSF10 CD93 CYBA TREM1 NFKBIA CXCL3 CD247 LILRB2 GZMB SPI1 CXCR3 CD2 BSG MRC1 PDK4 CD7 PTGS2 CD81 PLAUR CD22 IFNGR1 TLR2 KIR2DL3 CD69 APOC1 SPN IL2RG NPC2 LYZ CCL4 TNF CCL5 ITGAV FCGR1A ANTXR2 IFNG MIF KLRC1 HLA-DRA IRF4 ATP5PB S100B CD1C SELL XBP1 PRF1 CXCR4 FYN KLRB1 DUSP1 THY1 CXCR6 IL7R SLC2A3 CD14 CD3G FLT3 CD27 PFDN5 CD300A CD74 CD79B CD9 KLF2 TXNIP IL3RA ITGAM IL1B EIF3G CD160 CD36 CD33 ZBTB16 CCL4L2
